Paper: PMC6363745
Gene lists read by software from the paper's tables and supplementary files (Rummagene). Names were converted to human gene symbols, whatever the organism studied; row order is not kept.

Column: 41598_2018_37452_MOESM3_ESM.xls-Sheet0-; 41598_2018_37452_MOESM3_ESM.xls-Sheet0-2
Caption: IVL gene data for heatmap
Genes (88): HMGA1, LBH, TNS1, PLCL1, MDFI, SMOC2, NXPH2, MEST, PLAG1, BCHE, CHI3L1, DAPP1, HOXA13, CAPN6, PKHD1L1, PFKP, PAPPA2, SCGB2A1, CACNA1A, RGS5, CCN2, IHH, ARHGEF19, APOC1, GABRP, ADH1B, RIMS2, PRR15, COL4A4, ALDOC, C1QTNF12, CITED2, TNFRSF21, CA9, HACD1, SFRP2, NKAIN4, CBLN4, COL6A6, IGSF3, TRH, CCN1, PAPPA, AARD, WFDC1, SCN7A, PDLIM3, WIPF3, ATP8B4, APOD, CALN1, CD24, TMEFF2, HMGA2, MYO1D, SHISA6, ADCYAP1, PRL, SATB2, C19orf38, TMEM221, HLA-A, PI15, APOE, MMP26, GALNT13, CYP2W1, CDKN1A, FABP3, FAM171A2, SYNM, FOSB, VGF, TENT5B, WIF1, COL9A2, NUP62CL, NPHS1, LRRN1, MYO15A, ATCAY, PCSK7, PCDH10, CLVS2, ALDH1B1, SVEP1, HSPA2, SPDEF

Column: 41598_2018_37452_MOESM4_ESM.xls-Sheet0-1
Caption: UM gene data for heatmap
Genes (61): OSR1, ALK, MMP11, DAPP1, MYH2, GAP43, TAFA5, PLCXD3, FMO2, TFAP2C, VGF, STRA6, TMEM215, FOS, KRT19, DCX, HBA2, HS6ST3, OXTR, HBA1, PLEKHG4B, ACTC1, ASB5, COL22A1, SHOX2, ADH1B, BCAS1, CCN1, XG, TPSB2, UNC5D, KLF4, HBB, TNN, CHI3L1, BRINP1, NDP, LEFTY2, MMRN1, APBA2, CBLN1, GJB2, CYP4B1, CACNA1E, IGFN1, HSPA1B, CEMIP, COL23A1, CAPN6, HOXA13, MMP9, ALDH1A1, SDC1, CALCB, NEGR1, GRIA2, CCN5, DUSP1, PRLHR, TEX15, NPTX2
